Paper: PMC8916819
Source: Rummagene, which extracts columns of genes from supplementary tables. Genes are given as human symbols even where the study used another organism, and not in the table's order.

Column: Table3.xlsx-Sheet1-Supplementary_Table_S3_PTTG1_related_genes
Caption: Click here for additional data file
Genes (98): ALYREF, ASF1B, ASPM, AURKB, BCL2L12, BIRC5, CCNA2, CCNB1, CCNB2, CDC20, CDC25C, CDC45, CDCA3, CDCA4, CDCA5, CDK1, CDKN3, CDT1, CENPA, CENPF, CENPH, CENPM, CENPU, CEP55, CHAF1A, CKS1B, CKS2, DLGAP5, DTYMK, E2F1, EXO1, EZH2, FANCG, FEN1, GINS2, GTSE1, H2AZ1, H2AZ2, HJURP, HMGB2, HMGN2, HMMR, KIF11, KIF15, KIF20A, KIF23, KIF2C, KIF4A, KIFC1, KPNA2, LIG1, LMNB1, LRR1, MAD2L1, MAGOH, MCM2, MELK, MND1, MXD3, NCAPG, NCAPH, NDC80, NUDT1, NUF2, NUSAP1, OIP5, PCLAF, PCNA, PHF19, PKMYT1, PLK1, PLK4, POC1A, POLA2, POLD1, PPIH, PRC1, RAD54L, RFC2, RFC4, RNASEH2A, SKA1, SNRPB, SNRPC, SNRPD1, SPAG5, SPC24, SPC25, TEDC2, TK1, TPX2, TRAIP, TROAP, UBE2C, UBE2S, UBE2T, VRK1, ZWINT

Column: Table3.xlsx-Sheet1-Unnamed_2
Caption: Click here for additional data file
Genes (39): ANAPC11, ANAPC2, AURKA, BTRC, BUB1B, CAMK2A, CDC20, CDC27, CDC34, CDK1, CRK, CUL1, DECR1, DNAJA1, ESPL1, FZR1, HNRNPAB, MAPK1, MAPK3, NUP98, PIK3CA, PIK3CG, PIK3R1, PLCG2, PPP2R2D, PPP2R5A, PRKN, PTTG1, PTTG1IP, RAD23A, RAE1, RPS10, SMURF1, TP53, UBE2C, UBE2N, UBE4A, USP44, XRCC6
